Source: Rummagene, which extracts columns of genes from supplementary tables. Genes are given as human symbols even where the study used another organism, and not in the table's order.

Genes (11): IGF1 PDGFD IL1A SERPINE1 TNFSF18 CCL2 MMP1 HGF GAPDH IL6 PDGFC
Column: 41514_2025_Article_272.nxml-Table_1-Human_Gene

Paper: PMC12660773
